Paper: PMC7401275
Source: Rummagene, which extracts columns of genes from supplementary tables. Genes are given as human symbols even where the study used another organism, and not in the table's order.

Column: marinedrugs-18-00355.nxml--Gene
Caption: genes was finally normalized to the endogenous control GAPDH. Primers used are indicated in **Table 1**  Mouse primer sequences for quantitative PCR in MLE-12 cells and lungForward (5′-3′)TLR1TLR2TLR3TLR4TLR5TLR6TLR7TLR8TLR9GAPDH
Genes (10): GAPDH TLR1 TLR2 TLR3 TLR4 TLR5 TLR6 TLR7 TLR8 TLR9
